Paper: PMC12781119
Gene lists read by software from the paper's tables and supplementary files (Rummagene). Names were converted to human gene symbols, whatever the organism studied; row order is not kept.

Column: bi5c00527.nxml-1-name
Genes (23): AGR2 AGR3 CASQ1 CASQ2 DNAJC10 ERP27 ERP29 ERP44 P4HB PDIA2 PDIA3 PDIA4 PDIA5 PDIA6 PDILT TMX1 TMX2 TMX3 TMX4 TXNDC11 TXNDC12 TXNDC16 TXNDC5
